Paper: PMC6828764
Gene lists read by software from the paper's tables and supplementary files (Rummagene). Names were converted to human gene symbols, whatever the organism studied; row order is not kept.

Column: 41419_2019_2062_MOESM3_ESM.docx-1-Gene
Caption: Dulbecco’s modified Eagle’s medium (DMEM) supplemented with 10% fetal bovine serum and 1% antibiotics. MDA-MB-2**3**  Supplementary File 3
Genes (20): CAV1, CDK14, CX3CL1, DICER1, DUSP2, GAPDH, GATA3, KDM6A, KIT, L1CAM, LAMC1, MAP3K14, MMP2, MMP9, PAK1, RAC1, SOCS3, SOX2, TCF3, TNF

Column: 41419_2019_2062_MOESM3_ESM.docx-2-Gene
Caption: Dulbecco’s modified Eagle’s medium (DMEM) supplemented with 10% fetal bovine serum and 1% antibiotics. MDA-MB-2**3**  Supplementary File 3
Genes (10): AXIN1, DICER1, FFAR2, GAPDH, GSN, KDM6A, LIMA1, PTCH1, PTEN, SATB2

Column: 41419_2019_2062_MOESM2_ESM.xlsx-GATA3_UTX_promoter_gene-Symbol
Caption: and UTX-associated DNAs were amplified using non-biased conditions, labeled, and sequenced on the HiSeq **2**  Supplementary File 2
Genes (195): ABCB5, ACACB, ACAD10, ACSS3, AKAP13, ALDH1L2, AMPH, ANKAR, ANKDD1B, ANKRD12, ANKS1B, AOPEP, AP1G1, APOBEC4, APP, ARID2, ARK2C, ARSB, ATP2B1, ATP2B2, ATXN1, AXIN2, B3GALT5, BAZ2B, BBS9, BRINP2, BTBD3, BTN2A1, C12orf56, C2CD2, CALCOCO1, CARMIL1, CC2D2A, CCDC150, CCDC180, CDC73, CDH18, CEP128, CEP78, CFL2, CHD1, CHD2, CKAP4, CLASP1, CLK3, CMSS1, CNTN4, CNTNAP2, COL22A1, COMMD2, CPEB1, CUL4B, DAPK1, DDB1, DENND1A, DGKH, DIAPH1, DICER1, DIP2B, DNAH5, DNAJC18, DNPEP, E2F8, ELP2, EPB41L2, ERBB4, ESR1, ESRP1, ESRRG, FFAR2, FNDC7, FRY, GCNT1, GH1, GLI3, GOLGA1, GRB14, GREB1, GRID2, GRIN2A, GSN, GXYLT1, H2AC11, H3C6, HAUS1, IFT43, ITPRID2, IVNS1ABP, KALRN, KANSL3, KCNH8, KCNMA1, KDM6A, KIAA1217, KIF23, KIZ, LEMD3, LIMA1, LRIG1, LRRD1, LUC7L, MATCAP1, MATN3, MGME1, MIX23, MLIP, MSI2, MTMR4, MUSK, MYO1H, MYO5C, NAALADL2, NARS2, NBEA, NREP, NRF1, OR1K1, PARVA, PATJ, PGLYRP3, PHF20L1, PHGDH, PHOSPHO2, PLA2G4A, PLEKHH1, PLEKHM2, PMPCB, PODXL, PPFIA2, PPP1R36, PPP4R3A, PRCC, PRKCH, PRMT2, PRP4K, PRPF38B, PRR13, PRRT3, PTCH1, PTEN, PTPRJ, PTPRO, R3HDM1, R3HDM2, RAB35, RBM25, RGS6, RGSL1, RHBDD1, RHOBTB3, RNF10, RNF103, RNF144B, RUNX1T1, SART3, SASH1, SATB2, SEC31B, SETD5, SGK3, SIX1, SLC16A1, SLC22A10, SLC22A23, SMAP2, SND1, SPTAN1, SRP72, SUCO, SV2B, SYT15, TACC2, TANK, TEX10, TEX2, THOC2, THSD4, TMEM94, TPD52L1, TRAPPC6B, TSC22D1, TTC23, TTC8, TTLL5, TTN, UBE2A, UEVLD, UMODL1, USP43, VEPH1, VTCN1, ZBTB38, ZC3H11A, ZCCHC8, ZNF263

Column: 41419_2019_2062_MOESM2_ESM.xlsx-GATA3_UTX_promoter_gene-ENSEMBL
Caption: and UTX-associated DNAs were amplified using non-biased conditions, labeled, and sequenced on the HiSeq **2**  Supplementary File 2
Genes (195): ABCB5, ACACB, ACAD10, ACSS3, AKAP13, ALDH1L2, AMPH, ANKAR, ANKDD1B, ANKRD12, ANKS1B, AOPEP, AP1G1, APOBEC4, APP, ARID2, ARK2C, ARSB, ATP2B1, ATP2B2, ATXN1, AXIN2, B3GALT5, BAZ2B, BBS9, BRINP2, BTBD3, BTN2A1, C12orf56, C2CD2, CALCOCO1, CARMIL1, CC2D2A, CCDC150, CCDC180, CDC73, CDH18, CEP128, CEP78, CFL2, CHD1, CHD2, CKAP4, CLASP1, CLK3, CMSS1, CNTN4, CNTNAP2, COL22A1, COMMD2, CPEB1, CUL4B, DAPK1, DDB1, DENND1A, DGKH, DIAPH1, DICER1, DIP2B, DNAH5, DNAJC18, DNPEP, E2F8, ELP2, EPB41L2, ERBB4, ESR1, ESRP1, ESRRG, FFAR2, FNDC7, FRY, GCNT1, GH1, GLI3, GOLGA1, GRB14, GREB1, GRID2, GRIN2A, GSN, GXYLT1, H2AC11, HAUS1, IFT43, ITPRID2, IVNS1ABP, KALRN, KANSL3, KCNH8, KCNMA1, KDM6A, KIAA1217, KIF23, KIZ, LEMD3, LIMA1, LRIG1, LRRD1, LUC7L, MATCAP1, MATN3, MGME1, MIX23, MLIP, MSI2, MTMR4, MUSK, MYO1H, MYO5C, NAALADL2, NARS2, NBEA, NREP, NRF1, OR1K1, PARVA, PATJ, PGLYRP3, PHF20L1, PHGDH, PHOSPHO2, PLA2G4A, PLEKHH1, PLEKHM2, PMPCB, PODXL, PPFIA2, PPP1R36, PPP4R3A, PRCC, PRKCH, PRMT2, PRP4K, PRPF38B, PRR13, PRRT3, PTCH1, PTEN, PTPRJ, PTPRO, R3HDM1, R3HDM2, RAB35, RBM25, RGS6, RGSL1, RHBDD1, RHOBTB3, RNF10, RNF103, RNF144B, RUNX1T1, SART3, SASH1, SATB2, SEC31B, SEPTIN7, SETD5, SGK3, SIX1, SLC16A1, SLC22A10, SLC22A23, SMAP2, SND1, SPTAN1, SRP72, SUCO, SV2B, SYT15, TACC2, TANK, TEX10, TEX2, THOC2, THSD4, TMEM94, TPD52L1, TRAPPC6B, TSC22D1, TTC23, TTC8, TTLL5, TTN, UBE2A, UEVLD, UMODL1, USP43, VEPH1, VTCN1, ZBTB38, ZC3H11A, ZCCHC8, ZNF263
